Paper: PMC3441862
Source: Rummagene, which extracts columns of genes from supplementary tables. Genes are given as human symbols even where the study used another organism, and not in the table's order.

Column: 1755-8794-5-14-S5.xls-Sheet1-Symbol
Caption: pathologists. The clinical and pathological information on the patients was summarized in Additional file **5**  Additional file 5Table S1. Clinical and histological data of the 27 pairs of gastric samples. M, male; F, female; ADC, adenocarcinoma; SRCC, signet-ring cell carcinoma; T, invasion activity; N, lymph node colonization; M, metastasis; Dif, differentiation; Hp, helicobacter pylori; MD, moderately differentiated; PD, poorly differentiated; M-PD, moderately-poorly differentiated; NA, not available  Click here for file
Genes (163): ACSS1, ADHFE1, AGO2, ARMC1, ARPC1A, ATAD2, ATP6V1C1, AZIN1, B4GALT5, BCAS1, BPNT2, BUD23, BUD31, BZW2, CCT6A, CDK6, CHCHD7, CHMP4B, CHMP4C, CILK1, CLDN12, CLDN4, COG6, COPS6, COX6C, CPNE3, CSNK2A1, CTSA, CYC1, DBNDD2, DIDO1, DPY19L4, DSTN, EFHC1, EIF3E, EIF4H, ELF1, EMC2, ENY2, ESRP1, FAM91A1, FNTA, GGH, GID8, GINS1, GNB2, GRB10, GRINA, GSTA1, GTF2I, GTPBP2, GUSB, HSP90AB1, ID1, INTS8, LACTB2, LANCL2, LAPTM4B, LYPLA1, MAD2L1BP, MAL2, MCM3, MCM4, MDH2, MGME1, MRGBP, MRPL13, MRPL14, MRPS17, MRPS18A, MRPS28, MRPS31, MTDH, MTFR1, MTG2, MYBL2, MYC, NDUFB9, NRSN2, NSMCE2, NUDCD1, OSER1, OTUD6B, PAG1, PAQR8, PARD6B, PCMTD1, PDAP1, PDP1, PI3, PIGT, PLAGL2, PLOD3, POFUT1, POLB, POLH, POLR1C, POLR2K, POP7, PRKDC, PRPF6, PSMA7, PTK2, PUF60, RAB2A, RAD21, RIDA, RMDN1, RNF170, RPN2, RRBP1, RRS1, SBDS, SERINC3, SERPINE1, SHARPIN, SIRPA, SLC12A9, SLC20A2, SLC25A15, SLC25A32, SLC29A1, SLC35B2, SLC52A3, SLPI, SMURF1, SNTB1, SNX5, SQLE, SRI, SRXN1, STAU1, STK3, STYXL1, SYS1, TAF2, TAF4, TBC1D20, TCFL5, TJAP1, TMEM14A, TMEM248, TOMM34, TOP1, TPD52, TPX2, TRAM1, TRIB3, TSPAN13, UBE2V2, UBR5, VDAC3, VIRMA, VKORC1L1, WBP4, WWP1, XPO5, YTHDF3, YWHAB, YWHAZ, ZFAND1, ZKSCAN1, ZNF706
